Paper: PMC6297154
Gene lists read by software from the paper's tables and supplementary files (Rummagene). Names were converted to human gene symbols, whatever the organism studied; row order is not kept.

Column: 41598_2018_36275_MOESM2_ESM.xlsx-Supplementary_data_Table_SI-Supplementary_Table_1_Differentially_expressed_genes_in_Poly-PN_zygotes
Caption: As clinical treatment history shown (Table **1**)  Dataset 1
Genes (822): ABCD3, ABCE1, ABHD16A, ABHD2, ACOT13, ACSL3, ADAMTS9, ADK, ADNP2, ADRA2B, AFAP1, AFG2A, AGFG2, AGMO, AGPAT4, AIMP2, AKAP19, ALG13, ALG3, ALG6, ALKBH5, ALS2, ANAPC11, ANKH, ANKRD11, ANKS1A, ANO10, ANXA4, AP3M1, AP3S1, APBB2, ARHGAP15, ARHGAP45, ARHGAP6, ARID1A, ARL15, ARL2BP, ARL4A, ARL5A, ARL6, ARPC3, ASB3, ASGR2, ATAD1, ATF2, ATF7IP2, ATG5, ATG7, ATP1B3, ATP5MC3, ATP5MJ, ATP5PB, ATP5PF, ATP6V1C1, ATP6V1E1, ATXN3, ATXN7L2, AZIN1, B3GNT2, B4GALT1, BARX2, BAZ2A, BBLN, BCAP29, BDH2, BDP1, BLTP3B, BLZF1, BMP15, BNIP3, BNIP3L, BOD1, BOD1L1, BORCS5, BPNT1, BPTF, BRD1, BRD4, BRD7, BSG, BTBD2, BTBD8, BTF3L4, BTG4, C12orf75, C14orf119, C1orf74, C21orf91, C2orf15, C3orf38, C5orf34, C7orf25, CABYR, CACNA1C, CADM1, CALCOCO2, CALHM6, CAMKMT, CAPZB, CCDC127, CCDC142, CCDC15, CCDC27, CCDC50, CCDC85C, CCDC88C, CCNB2, CCNI, CCNT1, CCT2, CD302, CDC26, CDC27, CDC7, CDK15, CDK5, CEBPG, CELA1, CELF2, CELSR1, CENPL, CENPO, CEP295, CERS2, CERS4, CES3, CFAP221, CFL1, CHAMP1, CHCHD7, CHD4, CHERP, CHM, CHN2, CHRNA7, CIART, CIBAR1, CKAP2L, CLDN18, CLDND1, CLPTM1L, CMC4, CNBD1, CNBP, CNIH1, CNTNAP4, COL22A1, COMMD10, COMMD8, COPS5, COPS9, CP, CPNE4, CPNE9, CPQ, CREBBP, CRYZ, CSRP2, CSTB, CSTF1, CSTPP1, CTBP1, CTSC, CWF19L1, CYB5B, CYCS, CYP1A2, DAP3, DAW1, DBI, DCK, DCP1B, DCTN5, DCUN1D1, DCUN1D4, DDX27, DDX28, DDX47, DDX5, DECR2, DEGS1, DEMA1, DEPDC7, DERA, DGKI, DHX36, DIMT1, DISP1, DLD, DLG1, DLST, DMD, DNAAF5, DNAJB6, DNAJC15, DOC2B, DPM1, DPPA3, DSCC1, DUSP11, DUSP19, DUSP5, DUT, DYNC2LI1, DYNLT4, EEF1AKMT2, EIF1B, EIF2B2, EIF3F, EIF3G, EIF3I, EIF4E, ELAVL2, ELMO1, ELOF1, ELOVL6, EP300, ERCC6L2, ERI2, ERO1B, ERP44, ESRP2, EXO5, EXOC3, EYA3, F2, FAM120B, FAM184B, FAM185A, FAM193A, FAM221A, FAM3B, FAM53A, FAR1, FARSB, FASTKD3, FBXL7, FBXO34, FBXO5, FGF14, FGFBP3, FH, FHIP2A, FHOD1, FOXK1, FOXK2, FOXO1, FRAT1, FRAT2, FTH1, FTSJ3, FURIN, GAB1, GABPA, GBP5, GDAP2, GEMIN8, GET1, GGCT, GHITM, GID8, GIT1, GIT2, GNAI3, GNAT2, GNG12, GNPDA2, GOLGA4, GOLGA7, GOLT1B, GPALPP1, GPN1, GPN3, GRAMD2B, GRAP2, GREB1, GRPEL2, GSKIP, GSTCD, GTF2A1L, GTF2B, GTF2H1, GTPBP10, GTPBP8, HADHB, HARBI1, HCFC1, HCN4, HDC, HECTD3, HERC6, HEXB, HHAT, HHEX, HIBADH, HIC2, HMGB2, HMOX2, HNRNPA2B1, HNRNPC, HNRNPUL1, HOMER2, HPRT1, HRG, HSPE1, HYLS1, IER3IP1, IFNLR1, IFT22, IFT43, IGFBP3, IKBKB, IL1RAPL1, IMPA1, IMPG1, INPP4B, INPP5D, INPP5E, INSIG2, IPO11, IQSEC1, JAGN1, JAM3, JARID2, KARS1, KATNBL1, KDELR2, KDM6B, KHSRP, KIAA0825, KIF26B, KIF2C, KLF2, KLHL24, KLHL28, KLHL32, KPNA2, KRABD4, KRIT1, KRR1, LAMB1, LAMC1, LAMP2, LAMTOR2, LDHA, LEPROTL1, LIG4, LIMK1, LIN9, LMCD1, LMNB2, LNP1, LPCAT1, LRAT, LRCH3, LRGUK, LRP1B, LRRC28, LRRC40, LRRC7, LSM10, LSM7, LSM8, LTN1, LZIC, LZTFL1, MAB21L3, MAD2L1, MAGOHB, MAP3K12, MBNL1, MCMDC2, MCPH1, MED19, MED21, MED6, MEX3D, MGAT5, MICALL2, MICOS10, MIS12, MKNK2, MLF1, MLLT11, MMS22L, MOB1A, MOB4, MPPE1, MRE11, MRPL15, MRPL45, MRPS22, MRPS34, MRPS35, MRPS6, MT1H, MTARC2, MTFR2, MTHFD1, MTLN, MTNAP1, MTRF1, MTX3, MYLIP, MYNN, MYRIP, MZT1, NAA38, NAA60, NAGA, NAIP, NANP, NARF, NCKAP5L, NCOA1, NCOA6, NDEL1, NDUFA13, NDUFA5, NDUFA6, NDUFB5, NDUFB8, NEDD1, NEDD8, NEK2, NFKB1, NID2, NIPSNAP3A, NLGN1, NLN, NLRP4, NLRP8, NMD3, NOAZFP, NR2C1, NSL1, NSUN6, NTAN1, NUDCD1, NUDT4, NUFIP1, NUP35, NUP42, NUP54, NUP62, OAF, OAT, OOEP, OOSP2, OR52E6, OR8G1, ORC2, ORC4, ORC5, OSBP, OSBPL9, OSER1, OSTF1, OTUB1, OTULINL, OXNAD1, OXSR1, P2RX4, PABIR1, PABPC4, PABPN1, PAFAH1B2, PAN2, PAQR5, PARD3, PARPBP, PCBP1, PCBP2, PCGF5, PCNT, PDHA2, PDIA5, PDP1, PDZD9, PECR, PEDS1-UBE2V1, PEX13, PEX2, PFDN2, PGM3, PHAF1, PHC2, PHC3, PHF5A, PHTF2, PHYH, PIAS1, PIGC, PIGU, PIK3C3, PINX1, PITPNA, PLEKHG2, PLPBP, PLPP4, PLXNC1, PNMA8A, PNPT1, POC1B, POC5, POLR1H, POLR2D, POLR2E, POLR2F, POLR2H, PPCDC, PPHLN1, PPIA, PPP1R36, PPP2CA, PPP2R1B, PPP6C, PPRC1, PRADC1, PRDM10, PRKAG1, PRKCA, PRKG2, PRPF18, PRPF38A, PRR16, PRXL2C, PSEN2, PSMA1, PSMA8, PSMC6, PSMD10, PSMD3, PSMG2, PTCD1, PTCD2, PTP4A1, PTP4A2, PUS10, QRSL1, RAB11A, RAB7A, RAD51B, RAD9B, RALBP1, RALYL, RANBP9, RAP1B, RAPGEF2, RASGRF1, RASL11A, RASSF8, RBBP4, RBM18, RCAN1, RCC2, RFESD, RGS2, RHBDD1, RHOG, RIIAD1, RIOX1, RIPOR3, RLIM, RNASET2, RNF212, ROMO1, ROS1, RPE, RPH3A, RPL23, RPL3, RPL35, RPL7A, RPL7L1, RPL9, RPP21, RPS11, RPS20, RPS24, RPS4X, RPS6KC1, RPS8, RPS9, RPSA, RRM2, RSU1, RTKN2, RYR3, S100PBP, SALL4, SAMD4A, SAMHD1, SANBR, SAP18, SCAF1, SCAMP2, SCGB3A2, SCO2, SCP2, SCUBE2, SDCBP, SEC22A, SEC61A1, SEH1L, SELENOT, SENP8, SERINC1, SERINC3, SERINC5, SERPINF1, SETD1B, SETD4, SF3B1, SF3B2, SF3B4, SFPQ, SFR1, SFXN4, SGCZ, SH3GL1, SH3GL3, SH3GLB1, SHCBP1, SHLD2, SHMT2, SIGIRR, SINHCAF, SKOR1, SKP1, SLC25A42, SLC25A46, SLC25A52, SLC26A6, SLC27A2, SLC31A2, SLC35A5, SLC35D1, SLC37A2, SLC5A3, SLC6A20, SLC9A8, SMARCA4, SMIM15, SMN1, SMN2, SMYD3, SNRPD2, SNRPG, SNRPN, SNUPN, SNX12, SNX4, SNX6, SPATA7, SPDYC, SRRM1, SRRM2, SRSF10, SRSF7, SSR4, STARD5, STAU2, STEEP1, STX17, STXBP3, STXBP4, SUCLG1, SUMO2, SUPT3H, TACC3, TADA3, TAF1A, TAF1B, TAF4, TAF9B, TAFA2, TANC2, TBC1D1, TBPL1, TBX5, TC2N, TCF20, TCF3, TCF7, TENT4A, TEX10, TFAP4, THG1L, THOC1, THRB, THSD7A, TIFA, TIGAR, TIPARP, TJAP1, TLCD1, TMED10, TMEM138, TMEM167A, TMEM242, TMEM69, TNFRSF11B, TOMM20, TPD52, TPI1, TPK1, TPMT, TPT1, TRAF6, TRAK1, TRAM1, TRHDE, TRIM13, TRIM33, TRIM59, TRIM61, TRIP13, TRMT10C, TRMT5, TRNT1, TSACC, TSC1, TUBAL3, TUSC3, TVP23B, TWF1, TXN2, TXNDC5, TXNDC9, TYW5, UBA1, UBA3, UBA5, UBE2D3, UBE2E3, UBE2N, UBE2R2, UBE2W, UBE3A, UBLCP1, UBOX5, UFM1, UGDH, UMPS, UNC13C, UQCR10, UQCRQ, USP14, USP15, USP2, USP45, VAMP3, VBP1, VCF1, VDAC3, VTA1, WARS1, WDCP, WDR1, WDR41, WHRN, WIPF2, WIZ, XG, XXYLT1, XYLT1, YBX2, YTHDF1, YWHAZ, ZBTB21, ZDHHC3, ZFP1, ZFPM2, ZIM2, ZMAT5, ZMYM5, ZNF10, ZNF107, ZNF136, ZNF146, ZNF155, ZNF195, ZNF214, ZNF222, ZNF223, ZNF224, ZNF226, ZNF227, ZNF322, ZNF419, ZNF433, ZNF438, ZNF443, ZNF449, ZNF461, ZNF490, ZNF501, ZNF532, ZNF549, ZNF555, ZNF566, ZNF571, ZNF597, ZNF607, ZNF677, ZNF684, ZNF709, ZNF737, ZNF738, ZNF746, ZNF770, ZNF80, ZNF846, ZNF85, ZNF92, ZNF93, ZNRD2, ZRANB3, ZSCAN16, ZSCAN26, ZSWIM4

Column: 41598_2018_36275_MOESM3_ESM.xlsx-Supplementary_data_Table_SII-Supplementary_Table_2_Differentially_expressed_genes_in_PN_arrest_zygotes
Caption: to the criteria of fold change > 2 or < 0.5 and P < 0.00**1**  Dataset 2
Genes (1562): ABCB4, ABCC6, ABCC9, ABCD3, ABCF2, ABI1, ABITRAM, ACAT1, ACOT13, ACRV1, ACSL3, ACTL6A, ACVR2A, ACVR2B, ADAM10, ADAR, ADD3, ADIPOR2, ADK, AEN, AFG3L2, AGGF1, AGMO, AHRR, AIMP1, AKR1B1, ALAS1, ALDH5A1, ALG2, ALG6, ALKBH1, ALS2, AMBRA1, AMD1, ANAPC10, ANAPC16, ANKRA2, ANKRD17, ANKRD37, ANKRD42, ANP32A, ANP32B, AP3M1, AP3M2, AP5M1, APBB2, APIP, AQR, ARAP2, ARB2A, ARF6, ARFIP1, ARHGAP17, ARHGAP19, ARHGAP24, ARHGEF12, ARHGEF26, ARHGEF3, ARID2, ARID4B, ARL1, ARL13B, ARL14EP, ARL2BP, ARL4D, ARL5A, ARL6, ARL8B, ARPC2, ARPC5L, ASAH1, ASAH2B, ASB3, ASB8, ASF1A, ATAD1, ATAD2, ATCAY, ATF1, ATF6, ATF7IP2, ATG4C, ATG5, ATP13A3, ATP2B1, ATP2C1, ATP5F1D, ATP5F1E, ATP5IF1, ATP5MG, ATP5MJ, ATP6V1C1, ATP6V1D, ATXN2, AUNIP, AVL9, B3GALNT1, B3GNT2, B4GALT6, BACH1, BAG2, BAG5, BARD1, BAZ1A, BBIP1, BBS10, BCAP29, BCL10, BCL2L10, BCL9, BCLAF1, BET1, BHMT2, BIRC2, BLMH, BLOC1S2, BLOC1S5, BLTP3B, BLZF1, BMP15, BMPR1B, BNC1, BORA, BPNT1, BRAP, BRCA1, BRD1, BRIP1, BTF3, BTG4, BUB1B, BZW1, C12orf60, C12orf75, C18orf32, C1GALT1, C1GALT1C1, C1orf146, C1orf174, C1orf210, C1orf52, C1orf74, C21orf91, C2orf76, C3orf38, C3orf70, C5orf34, C5orf47, C6orf120, C6orf62, C7orf25, C9orf72, CA12, CACUL1, CAMLG, CANX, CARNMT1, CASP6, CASP8AP2, CBLL1, CBLN4, CBR4, CC2D2A, CCBE1, CCDC117, CCDC121, CCDC138, CCDC181, CCDC186, CCDC34, CCDC47, CCDC50, CCDC82, CCDC91, CCNA2, CCND3, CCNI, CCNJ, CCNL1, CCNP, CCNT1, CCNT2, CCPG1, CCSAP, CD164, CD2AP, CD47, CD55, CD83, CDADC1, CDC23, CDC25A, CDC37L1, CDC40, CDC42SE1, CDC42SE2, CDC50A, CDC7, CDC73, CDCA2, CDCA4, CDCA5, CDH1, CDR2, CDS1, CEBPG, CELF1, CEMIP2, CENPC, CENPO, CEP120, CEP152, CEP20, CEP41, CEP44, CEP57L1, CEP70, CEP83, CEP85, CETN3, CFAP298, CFAP96, CHAC1, CHCHD7, CHD1, CHD7, CHIC1, CHMP2B, CHRAC1, CHST6, CHSY1, CHUK, CIAO2A, CIP2A, CISD2, CKAP2L, CLCN5, CLDN12, CLINT1, CLIP4, CLK1, CLK2, CLN8, CLP1, CLYBL, CMC1, CMKLR2, CMTM4, CMTM6, CNIH1, CNN3, CNOT2, CNOT6, CNOT8, COA8, COG2, COL22A1, COMMD10, COMMD2, COMMD6, COMMD8, COQ10A, COQ2, CORO1C, COX11, COX15, COX6A1, COX6C, CPAP, CPEB1, CREB3L2, CREM, CRISPLD1, CRKL, CRLF3, CROT, CRY1, CRYZ, CSGALNACT2, CSNK1G1, CSNK1G3, CSTF3, CTCFL, CTIF, CTRB2, CTSC, CWC22, CYB5D1, CYCS, CYLD, CYP20A1, CYRIB, CYTH1, DAB1, DAG1, DAZAP2, DBF4, DCAF15, DCHS2, DCLRE1A, DCLRE1B, DCP1A, DCUN1D4, DDIAS, DDX3X, DDX4, DEGS1, DENND11, DENND4C, DEPDC1B, DEPDC4, DEPDC7, DERL1, DHFR, DIAPH3, DIDO1, DIMT1, DIP2B, DKC1, DLG1, DLG2, DLST, DMTF1, DNAH10, DNAJB9, DNAJC1, DNAJC10, DNAJC15, DNAJC19, DNAJC25-GNG10, DNAJC3, DPF2, DR1, DRAM2, DRD5, DSCC1, DSN1, DSTN, DUS4L, DUSP10, DUSP11, DUSP18, DUSP19, DUSP5, DUT, DYDC1, DYNC1H1, DYRK1A, DYSF, E2F4, ECI2, EEF1A1, EEF1G, EEF2, EEPD1, EFCAB14, EFR3A, EHBP1, EID3, EIF2S1, EIF3D, EIF3F, EIF3J, EIF3K, EIF4A2, ELF1, ELOVL4, ELOVL6, EMC1, EPB41L4A, EPB41L5, EPC1, EPCIP, EPG5, EPN2, EPSTI1, ERBIN, ERCC3, ERCC6, ERG, ERI1, ERICH5, ERLIN1, ERMP1, ERO1B, ERP44, ERRFI1, ESCO2, ETAA1, EVA1C, EXO1, EXO5, EXOC5, EZR, FAF2, FAM114A2, FAM117B, FAM133B, FAM13A, FAM168B, FAM174B, FAM177A1, FAM199X, FAM221A, FAM228A, FAM76A, FAM76B, FANCF, FASTKD1, FASTKD2, FASTKD3, FBXL20, FBXL3, FBXO25, FBXO30, FBXO33, FBXO34, FBXO43, FBXO45, FBXO5, FBXO8, FERRY3, FGF14, FGFR1OP2, FIGNL1, FLT4, FLVCR2, FNBP4, FNDC3B, FNIP1, FPGT, FRMD4B, FRS3, FSAF1, FSTL3, FYB2, FZD3, FZD6, GABPA, GALNT1, GALNT11, GALNT3, GAPVD1, GAR1, GAREM1, GAS2L3, GATD1, GCC1, GCH1, GCLM, GCNT1, GDAP2, GDF9, GEMIN5, GET1, GFM1, GGCT, GGNBP2, GGPS1, GINS2, GIT2, GLCE, GLMN, GLRX2, GLRX3, GMCL1, GMFB, GMNN, GNAI1, GNB4, GNG10, GNG12, GNPDA1, GNPDA2, GOLGA1, GOLGA2, GOLGA3, GOLGA5, GOLPH3L, GOLT1B, GOPC, GORASP2, GPBP1, GPC5, GPN3, GPR137C, GRB7, GRHL1, GRPEL2, GSDME, GSTCD, GTF2B, GTF2E1, GTF2F2, GTF2H1, GTF2I, GTPBP10, GUF1, H3C13, HAP1, HAS3, HCFC2, HDIP1, HELQ, HERPUD1, HEXB, HHEX, HIBADH, HIBCH, HILPDA, HMGB1, HMGCS1, HMGN1, HNRNPA2B1, HNRNPF, HPF1, HPS5, HSDL1, HSDL2, HSF5, HSP90B1, HSPA14, HSPBAP1, HYCC1, HYLS1, IAPP, ICMT, IDH3A, IFNAR1, IFNLR1, IGF2BP3, IGSF11, IKBIP, IL1RAPL1, IMMP1L, ING2, INPP4B, INPP5E, INPP5F, INSIG1, INSIG2, INTS15, INTS7, IP6K1, IRF6, IRF8, IRGM, ISL1, ISOC1, ITFG1, ITGAV, ITIH5, ITPRID2, JAG1, JAGN1, JARID2, KANSL2, KAT6A, KAT6B, KAT7, KATNA1, KATNBL1, KBTBD2, KBTBD3, KBTBD7, KBTBD8, KCNK5, KCTD10, KCTD20, KCTD5, KDF1, KDM1B, KDM4A, KDM6A, KIAA0586, KIAA0825, KIAA1143, KIAA1191, KIF14, KIF18A, KIF27, KIF5B, KIFBP, KIT, KLF11, KLHL11, KLHL23, KLHL24, KLHL26, KLHL28, KLHL32, KLRG1, KNTC1, KPNA1, KREMEN1, KRR1, L3MBTL3, LAMP2, LAMTOR3, LARP4, LARP7, LARS2, LATS1, LATS2, LCA5, LCLAT1, LCORL, LDAH, LDLRAD3, LHX8, LIG4, LMBRD2, LMCD1, LMO7, LONRF1, LPIN2, LPP, LRATD2, LRIG2, LRIG3, LRRC40, LRRC8B, LTBP1, LTN1, LYSMD3, LZIC, LZTFL1, MAB21L3, MACO1, MAEL, MAN1A1, MAP1LC3B, MAP1LC3C, MAP2K2, MAP6D1, MAP7D3, MAT2B, MATCAP2, MATR3, MAX, MB21D2, MBD4, MBIP, MCC, MCPH1, MDM2, MEAF6, MED10, MED13, MED17, MED21, MED27, MED30, MED7, MELK, MEMO1, METAP1, METTL14, METTL18, METTL4, MFN1, MFSD2A, MFSD8, MGA, MGME1, MICALL2, MICU2, MIMS1, MINDY3, MINDY4, MIS18A, MISO1, MITD1, MKKS, MKNK1, MKRN2, MLLT11, MMAA, MMS22L, MMUT, MOB4, MOCS2, MON2, MORF4L2, MOSPD2, MPG, MPHOSPH10, MPZL1, MRAS, MRFAP1L1, MRM2, MRPL13, MRPL33, MRPS35, MRPS6, MSL1, MSL2, MSMO1, MT1F, MT1H, MT1X, MTBP, MTERF2, MTF1, MTF2, MTFR2, MTRFR, MTRR, MTSS1, MTUS1, MTX2, MUL1, MXD1, MYCBP, MYLIP, MYNN, MYRIP, MYSM1, MZT1, MZT2A, N4BP1, NAA30, NAA38, NAA50, NABP1, NAGK, NAPB, NARF, NBN, NCAPG2, NCBP2, NCEH1, NCK1, NCOA3, NCOR1, NDFIP2, NDUFA11, NDUFA13, NDUFA2, NDUFA6, NDUFAF2, NDUFB10, NDUFB2, NDUFB8, NDUFB9, NDUFS1, NECTIN3, NEDD1, NEIL3, NEK10, NEK2, NEMP1, NFE2L2, NFXL1, NFYA, NHLRC2, NHLRC3, NIFK, NIPA2, NIPSNAP3A, NKIRAS1, NLRP9, NMD3, NOC3L, NOCT, NOL11, NOL7, NOLC1, NOP53, NOP58, NPC1, NPHP1, NR2F2, NR3C1, NRDE2, NREP, NRIP3, NSL1, NSUN6, NT5C3A, NTAN1, NUDCD1, NUDT15, NUDT16, NUDT4, NUDT7, NUFIP1, NUFIP2, NUMB, NUP153, NUP35, NUP37, NUP42, NUP43, NUP54, NUS1, NUSAP1, NWD1, OBI1, OCIAD1, OIP5, OR56A5, OR7D2, ORAI2, ORC2, ORC4, ORC5, ORMDL1, OSBPL11, OSBPL3, OSBPL8, OSTC, OTUD3, OTUD4, OTUD6B, OTULIN, OTULINL, OVCH1, OXNAD1, P3H4, PABIR1, PABIR2, PACSIN2, PAFAH1B1, PAFAH1B2, PAG1, PALB2, PALM2AKAP2, PALS1, PANX1, PARD6B, PARP16, PAXBP1, PBX3, PCCB, PCDH11X, PCGF1, PCGF5, PCGF6, PCMT1, PCMTD1, PCMTD2, PCNX4, PCOLCE2, PDCD10, PDCD7, PDE6A, PDE7A, PDHA2, PDHX, PDK1, PDP1, PELI1, PER2, PEX12, PEX2, PGGT1B, PHAF1, PHAX, PHF12, PHF13, PHF20, PHTF1, PHTF2, PHYHIPL, PIAS2, PICALM, PIGB, PIGU, PIK3R3, PIM1, PJA2, PKN2, PLAG1, PLCL1, PLD1, PLEK2, PLEKHA1, PLEKHA5, PLEKHB2, PLEKHF2, PLIN5, PLPBP, PLPP6, PLRG1, PLXNC1, PMS1, PNMA8A, PNO1, PNPLA8, PNRC2, POC5, POLE2, POLE3, POLG2, POLI, POLQ, POLR1F, POLR1H, POMK, PPFIA1, PPHLN1, PPID, PPIL1, PPIL4, PPM1A, PPM1D, PPP1R15B, PPP1R2, PPP1R3C, PPP1R3D, PPP2CA, PPP2R3C, PPP2R5C, PRC1, PRDM2, PRIM1, PRKAR1A, PRKCI, PROSER1, PRPF38B, PRPSAP2, PRR14L, PRR16, PRR23E, PRUNE1, PSAP, PSD3, PSMA1, PSMA4, PSMA7, PSMB6, PSMC1, PSMC6, PSMD12, PSMD5, PSMD7, PSMG2, PTK6, PTPRK, PTRHD1, PUM3, PVR, PYCR2, QKI, QSOX2, QTMAN, R3HCC1L, RAB10, RAB12, RAB18, RAB27A, RAB2A, RAB3GAP1, RABGEF1, RAD1, RAD51, RAD51AP1, RAD51B, RAD54B, RAI14, RAMAC, RAP1B, RAP2B, RASGEF1A, RBBP8, RBFOX2, RBM12, RBM12B, RBM18, RBM22, RBM28, RBM34, RC3H1, RCAN2, RCBTB2, RCHY1, RCOR1, RDH10, RDH14, RECQL, REDIC1, RGMB, RHOT1, RIBC2, RIMS2, RIOK2, RLF, RLIM, RMDN3, RMI1, RNASEH2C, RNF111, RNF115, RNF170, RNF19A, RNF2, RNF25, RNFT1, RNGTT, RNPS1, RP9, RPGR, RPIA, RPL10, RPL10A, RPL12, RPL13, RPL13A, RPL18, RPL19, RPL23, RPL23A, RPL24, RPL26, RPL27, RPL28, RPL29, RPL3, RPL30, RPL31, RPL32, RPL35, RPL36, RPL36A, RPL37, RPL37A, RPL38, RPL4, RPL41, RPL7A, RPL8, RPLP0, RPLP1, RPLP2, RPP14, RPP38, RPS11, RPS12, RPS13, RPS14, RPS15, RPS15A, RPS16, RPS17, RPS18, RPS19, RPS2, RPS20, RPS21, RPS23, RPS24, RPS25, RPS27, RPS27A, RPS28, RPS29, RPS3, RPS3A, RPS4X, RPS5, RPS6KA3, RPS6KC1, RPS9, RRAGC, RRM2B, RRN3, RSBN1, RSBN1L, RTF2, RTKN2, RTL10, RUNX1T1, RYBP, S100PBP, SALL2, SAMD4A, SAMTOR, SANBR, SART3, SAV1, SAXO6, SAYSD1, SCAND1, SCAPER, SCD5, SCLT1, SCML1, SCN11A, SCOC, SCP2, SDE2, SDHC, SEC22A, SEH1L, SELENOS, SEMA3D, SENP5, SENP8, SERAC1, SERINC3, SERPINB5, SF3B4, SFMBT1, SGF29, SGO1, SH3GL3, SHCBP1, SHE, SHLD2, SIMC1, SIN3B, SINHCAF, SIRAL2, SIX4, SKA3, SKIL, SKP2, SLAIN2, SLC13A3, SLC16A1, SLC19A2, SLC25A17, SLC25A36, SLC27A2, SLC27A6, SLC33A1, SLC34A2, SLC35A2, SLC35A5, SLC35D1, SLC35F2, SLC35G1, SLC38A6, SLC38A9, SLC39A1, SLC39A12, SLC39A14, SLC45A3, SLC4A7, SLC61A1, SLC9B1, SLF1, SLX4, SLX4IP, SMAD1, SMARCA5, SMARCAD1, SMARCB1, SMC2, SMC3, SMC4, SMC6, SMIM15, SMYD4, SNAP23, SNAP29, SNAP91, SNAPC1, SNAPC3, SNAPIN, SNIP1, SNRK, SNRPD2, SNX13, SNX24, SNX3, SNX4, SNX6, SOCS2, SOCS4, SOX30, SOX5, SPART, SPAST, SPG21, SPICE1, SPIN1, SPRTN, SPRYD7, SPTLC1, SQLE, SRP19, SRSF10, SRSF4, SRSF7, SS18L2, SSR3, SSR4, SSX2IP, STARD7, STIL, STIM2, STK17B, STK38, STOML2, STX16, STX2, STX3, STX8, STXBP3, STXBP4, SUCO, SUGT1, SUN1, SURF4, SWAP70, SWT1, SYAP1, SYCP2, SYCP3, SYNJ2, SYNJ2BP, SYTL4, TACC1, TAF11, TAF1B, TAF4B, TAF9B, TAFA2, TAFA4, TAOK3, TARDBP, TARS3, TASOR, TASP1, TBCC, TBCCD1, TBL1XR1, TC2N, TCF20, TCTN3, TDRD1, TDRP, TEKT5, TENT2, TENT4B, TENT5C, TET3, TEX10, TFAM, TFB2M, TGFBR1, THAP9, THRB, THSD7A, THSD7B, THUMPD1, THUMPD3, TIAM1, TIAM2, TICRR, TIFA, TIGAR, TIMM10, TIMM17A, TIMM21, TIPARP, TIPE1, TK2, TLCD1, TM2D1, TM2D2, TM9SF1, TM9SF3, TMA16, TMBIM4, TMCC1, TMEM168, TMEM200A, TMEM213, TMEM39A, TMEM41A, TMEM41B, TMEM50B, TMEM68, TMEM74, TMEM87A, TMOD2, TMOD3, TMPO, TMX1, TMX3, TNFAIP1, TNFSF12-TNFSF13, TNPO1, TNPO3, TNRC6A, TNRC6B, TOGARAM1, TOPORS, TOR1AIP1, TOR1AIP2, TP63, TPH2, TPMT, TPRKB, TPT1, TRA2A, TRA2B, TRAF3, TRAF6, TRAPPC13, TRAPPC2L, TRIM13, TRIM27, TRIM32, TRIM35, TRIM36, TRIM59, TRIM6, TRIM60, TRIM61, TRIP13, TRMT10C, TRMT11, TRMT5, TRNT1, TRUB1, TSC22D2, TSLIG3B, TSN, TSPYL4, TTC1, TTC17, TTC33, TTC5, TTF1, TUBA1B, TUBA4B, TUBAL3, TUBD1, TUBE1, TUBGCP3, TUT7, TWF1, TXLNG, TXNRD1, UBA3, UBA52, UBE2C, UBE2E3, UBE2F, UBE2G1, UBE2H, UBE2T, UBE2W, UBLCP1, UBTD2, UBXN2A, UCHL5, UGDH, UGP2, UNKL, UPK1B, URGCP, USH2A, USP13, USP14, USP16, USP30, USP44, USP45, USP47, USP54, USPL1, VAPA, VBP1, VCF1, VEZF1, VGLL4, VMP1, VPS13D, VPS26A, VPS37A, VPS4B, VPS50, VSIG1, VSTM4, WDCP, WDHD1, WDR12, WDR20, WDR37, WDR45B, WDR5B, WDR72, WDR75, WDR89, WDSUB1, WNT9A, WTAP, WWC2, WWC3, XPA, XPO1, XPO4, XRCC3, YAF2, YAP1, YEATS4, YES1, YPEL5, YTHDF2, YTHDF3, YWHAB, ZBTB1, ZBTB10, ZBTB21, ZBTB33, ZBTB35, ZBTB39, ZBTB43, ZBTB49, ZBTB5, ZBTB6, ZC3H7A, ZC3H8, ZCCHC10, ZCCHC2, ZCCHC8, ZCCHC9, ZDHHC13, ZFAND2A, ZFAND6, ZFP1, ZFP3, ZFP36, ZFP37, ZFP69B, ZFP82, ZFR, ZHX1, ZIK1, ZIM2, ZKSCAN2, ZMPSTE24, ZMYM2, ZMYM5, ZMYM6, ZNF10, ZNF124, ZNF132, ZNF134, ZNF136, ZNF14, ZNF143, ZNF146, ZNF148, ZNF155, ZNF17, ZNF18, ZNF180, ZNF181, ZNF182, ZNF184, ZNF189, ZNF2, ZNF200, ZNF215, ZNF223, ZNF224, ZNF225, ZNF227, ZNF235, ZNF25, ZNF251, ZNF266, ZNF284, ZNF292, ZNF302, ZNF304, ZNF322, ZNF329, ZNF337, ZNF350, ZNF354A, ZNF354B, ZNF383, ZNF395, ZNF397, ZNF407, ZNF415, ZNF416, ZNF419, ZNF426, ZNF43, ZNF436, ZNF44, ZNF443, ZNF445, ZNF449, ZNF451, ZNF460, ZNF461, ZNF471, ZNF473, ZNF483, ZNF490, ZNF501, ZNF502, ZNF506, ZNF510, ZNF519, ZNF529, ZNF530, ZNF540, ZNF546, ZNF547, ZNF548, ZNF549, ZNF552, ZNF555, ZNF556, ZNF559, ZNF561, ZNF562, ZNF564, ZNF565, ZNF566, ZNF571, ZNF582, ZNF584, ZNF595, ZNF597, ZNF606, ZNF607, ZNF618, ZNF624, ZNF649, ZNF654, ZNF655, ZNF664, ZNF670, ZNF675, ZNF684, ZNF689, ZNF709, ZNF732, ZNF738, ZNF761, ZNF766, ZNF770, ZNF79, ZNF799, ZNF805, ZNF814, ZNF85, ZNF879, ZNF90, ZNF91, ZNF92, ZNF93, ZNHIT6, ZP1, ZSCAN25, ZSCAN26, ZSCAN29, ZSCAN9, ZSWIM3, ZUP1, ZZZ3
